Paper: PMC9351228
Source: Rummagene, which extracts columns of genes from supplementary tables. Genes are given as human symbols even where the study used another organism, and not in the table's order.

Column: 12859_2022_4865_MOESM2_ESM.xlsx-Supplementary_Table_1-Transcription_Factor_Name
Caption: https://github.com/Boyle-Lab/SEMplMe. Precomputed SEMplMe plots are available for more than 70 transcription factors (Additional file **2**)  Additional file 2 Table S1 Data availability for ChIP-set, WGBS, and DNase-seq used in this study along with empirical p-value estimation for each ChIP-seq dataset (see Methods) Table S2. Starting PWM and cell type used to generate SEMs and all other data shown in figures in this paper
Genes (53): ARID3A, ATF2, ATF3, ATF4, BACH1, BATF, BRCA1, CEBPA, CEBPB, CEBPD, CEBPG, CREB1, CTCF, E2F1, EBF1, ELK1, ETS1, ETV6, FOXA1, GABPA, GATA2, HINFP, HLF, HNF1A, HNF4A, HOXB13, IRF1, IRF2, JUN, MAFF, MAFK, MAX, MEF2A, NFE2, NFE2L2, NFIC, NFIL3, NFKB1, NFYA, NR2F1, NR3C1, RELA, REST, RUNX1, SP1, SPI1, SRF, STAT1, TBP, TEAD1, USF1, YY1, ZEB1

Column: 12859_2022_4865_MOESM2_ESM.xlsx-Supplementary_Table_2-Transcription_Factor_Name
Genes (19): ARNT2, ATF2, ATF4, CEBPA, CEBPB, CEBPD, CEBPG, CREB1, CTCF, E2F1, FOXA1, JUN, MYC, NFKB1, REST, RXRA, SP1, USF1, ZFX
